Paper: PMC9166405 (part 1 of 2)
Gene lists read by software from the paper's tables and supplementary files (Rummagene). Names were converted to human gene symbols, whatever the organism studied; row order is not kept.

Column: pgen.1009782.s014.xlsx-FigureS4-Parameter_measured
Caption: and were used to picture the effects of the PAX-FOXO1s onto these biological processes (**S6 Table**)  Matrices of the western blots, immunostaining and q-RT-PCR data graphed in the manuscript Figures.(XLSX)  Click here for additional data file
Genes (587): CAB39L, ARHGEF10, PTPRD, EDNRB, LAPTM4A, ROBO2, VCAN, USP3, APP, TYRP1, TLE4, HHAT, TYMS, AIM2, PBX1, FGFR2, ANO1, USP32, MCM3, ST6GAL1, PRPS2, WNT16, COL25A1, KCTD12, LCORL, TMEM33, ALDH5A1, ATXN1, TOX, CDC42EP3, NFATC2, COPS3, MAP2, SOX2, LNX2, RELN, SLC37A3, CD2AP, MMP17, GTF2B, GMEB2, UPF2, EBF1, CHRNA5, GOLGA7, INPP5D, PDGFD, CTTNBP2, KLHL36, BFAR, ROBO1, THOC1, HNRNPD, NR5A2, INPP4B, WDR49, ST6GALNAC3, PRKAR2B, COMMD2, DOCK2, TFAP2C, RAP1GAP, CREB5, GNG11, SERTAD2, KNTC1, CCDC93, AKAP7, MTMR8, UBE2E1, IL22, GPC6, MDFIC, DOCK10, PEG10, DUSP6, SPOCK1, MANSC1, BMPER, HTATIP2, TMEM47, PCSK6, DAAM1, SPINK5, ESF1, AK5, AGR2, SPRED1, ID3, TSPYL1, RAB12, PDE1A, FLRT3, FZD1, ZNF318, APBA1, CTBP2, MEF2C, NPTX2, NRXN1, MSRB3, PID1, CHRNA6, CLEC11A, SYNRG, LRRN3, TSG101, SCGN, TNFRSF11A, CDK14, RGS7, KHDRBS3, TWSG1, CGREF1, FGF12, ANKRD44, CHSY3, BMPR1B, PLCB4, ELAPOR2, ABCC2, TRIM36, IL4R, PGAP1, ZNF266, POU4F2, MON1B, GRIP1, CTNNA3, CEACAM1, SIK2, TXNRD1, SLC4A4, SLC27A2, ABI1, VGLL3, IRAK2, TNS3, FH, ARSF, MAEA, SORBS2, FGF13, ERC1, CCKBR, RAP1GDS1, PCSK2, ARID5B, ASAP1, DBX1, CDYL, MID1, SGK1, GAN, ADAMTS17, IGSF8, RFPL4B, APLP2, LNPEP, NRIP1, GYG1, PIK3R4, PRRX1, EEA1, AACS, CASD1, HSD17B4, KIF6, OLFML2B, TNFAIP8, SCARB2, NFIB, GABRB2, SCML1, STAM, CALCRL, HSD17B12, PLEKHG4B, CENPF, CASK, GPHN, AGTPBP1, RABEP1, KIF14, NUDT3, ALDH1B1, B3GALT1, ACADL, LMAN1, DOK5, EXO1, ARHGAP24, FRMD3, NCOA7, PDLIM3, ALCAM, AFF2, MBIP, SEMA3A, BMP2, FAM168A, SLC6A15, GFPT1, EIF2S2, CNKSR3, HNRNPA2B1, PTPN14, PHC2, LARP1, ATP6V0A2, KLHL14, SGCD, MTUS1, FGFBP3, GABRB3, LATS2, GCNT2, DMRTA2, WNK1, SLC8A1, GALNT3, CAP1, DYNC2H1, TNKS, DAZL, C1QL3, NR4A2, PRR16, KLF12, NTRK2, PNN, GALNT7, AP3B1, B4GALT6, NEDD1, BEND3, DTL, DENND2A, IFNAR2, APH1B, SPATS2L, DOCK5, SGIP1, GPATCH2, NOTCH2, ADAMTSL1, PRTG, FHIP2A, GCNT1, KLHL5, MOXD1, MEIS2, GPR157, DENND1A, SETBP1, CADPS, DCLK1, PHLDA1, AMACR, ARHGEF37, BCKDHB, PELI2, SASH1, ASB7, CCNL1, INO80D, RFK, IRS1, RPS6KA3, PHLDB3, ABHD10, MAD2L1, SBF2, MEF2A, SACK1A, EYA4, TGFBR2, PAX5, C1QTNF3, NOSTRIN, RNASE1, MET, ITGA4, SYTL3, FBXO4, IL1RAP, DACT1, TRPA1, KCNK2, TRIO, STAU2, HINT3, PDLIM1, SLC46A3, MAT2B, MYH15, DCT, MGST2, FRMD4B, EFNA5, WNT11, GLI3, TRAM2, TPK1, PDZRN4, NR4A3, SNX7, COL21A1, SLC11A2, NRG3, SPINK1, SLC30A10, BAIAP2L1, TSPAN12, SEMA3D, TMEM64, ZNF648, RYBP, HCN1, PDE4DIP, FNDC3B, AP1S2, ADAM17, NMD3, TLE1, ARID1B, PBX3, TMEM117, VIT, TTLL11, MAP1B, IFT81, STX11, CHD1, SIAH1, PCMTD1, FBXL7, NIPAL2, GRB10, TMEM229A, BUB3, TBC1D23, CD47, BPGM, HSPA12A, DDC, VDAC1, SNX11, RGS6, MFHAS1, ENKUR, KITLG, PRKG1, RAB38, SCN9A, INSR, ATP10B, SCN3A, NPR3, CDC14A, B3GALNT2, CD36, XYLT1, RAB27A, CDKL5, SORCS1, BMP5, ZPLD1, GPR37, INSM1, MEGF10, BRIP1, MCTP2, ARSB, TANC2, TMC3, VWDE, RUMY4, PCDH7, SNX29, ZAP70, SGMS1, EPHA4, LRRN1, CLINT1, FOXP1, STK4, FZD6, PLXNC1, DAP, KCNMB2, ANXA2, ITGA1, RGS2, UBTD2, SAMD5, CSNK1A1, PRKAG2, PTPRG, ARRDC3, SRCIN1, PAQR8, LIAT1, DISC1, SCML4, RB1CC1, CSGALNACT1, CDCA7L, HIPK2, DAB2IP, FBXO5, DSP, HMGA2, RSPO1, ACO1, TAOK3, FOXD4, BCAS3, FOXF1, CCNI, MSTN, WDR72, ANO5, REPIN1, LAMC1, MREG, DUSP14, MON2, LRFN5, NEK7, SLCO5A1, GRPR, ADAMTS5, DMD, TNFAIP3, RAP2B, NUP35, KCNN2, SERPINE2, GUCY1A2, VAMP4, PITX2, CAND1, ICA1L, HMGCR, EIF4G3, FN1, BCHE, CHGB, SKAP2, RBMS3, FAT1, BHLHE41, GNPNAT1, NEGR1, USP24, TMTC1, TUSC3, HOXA1, ST6GALNAC5, LANCL1, EIF3B, TLK1, GALNT10, RRAS2, NBEA, ITIH5, UBE2T, AMN1, BFSP1, SPATA31H1, CHRNA7, DENND1B, UBE2QL1, CUL3, ATP6V1D, SLCO4C1, ATP2C1, DACH1, GLG1, CNGA3, HBP1, TMEM62, GOT2, MED27, ASB9, SH3BP4, GNAI1, NRCAM, ANTXR2, PSG3, AKIRIN2, IFT70A, LIX1L, RBM20, NUDT12, FOXC1, LRRC8B, SEMA3C, OCA2, LHFPL2, SNED1, AKAP1, ZCCHC7, INPP5F, OFD1, NEDD4L, PTPRK, KIF13A, MAN1A1, SNX25, TMTC3, TOM1L1, DCBLD2, KCNE4, RNF216, NUP37, SLC38A6, MEF2D, TCF12, GRIK2, ZNF638, RAB3C, ANKS1B, PROM1, TUSC1, LDOC1, ETV1, COX10, OSR2, CYSLTR2, GADD45A, BTBD3, FLT4, ATRNL1, FOXD2, EYA1, PTN, GMDS, TGFBR3, AUTS2, ZBTB10, PLCL2, PIK3R5, IFNGR1, NOVA1, PLEKHM3, KLHL29, DYNC1I1, FANCI, PKHD1, UNCX, ATOX1, BACH2, STK32B, RNF217, FLYWCH1, PARD3B, PPARGC1A, ZBED11, COL6A6, ESYT2, SYT1, TTC39C, PPP2CB, HS2ST1, LAMA2, ANKRD17, RPRM, SLC22A23, LRRFIP1, OSBPL8, LSAMP, CDC42SE2, KIF13B, ECE1, UBE2E2, CHCHD3, RWDD3, MN1, YEATS4, TOX3, PNPT1, TAOK1, GARRE1, EPHA3, SERPINB6

Column: pgen.1009782.s014.xlsx-FigureS4-Parameter_measured_1
Genes (176): KCNK2, TLE1, ARHGAP5, TRIM33, GAS2L3, SLC6A15, SERPINE2, SMURF2, CDC7, PSG1, DTNB, TRIO, GPATCH2, DCLK1, ARL6, TANC2, CLEC2D, MON2, ARL4A, PDLIM5, HBS1L, FMN2, RGMB, NAPEPLD, DCBLD2, CLDN10, GOLIM4, BMP5, QPCT, BTAF1, EFNA5, VIT, TMTC2, PARD3B, TRPM3, GPD2, ABCG2, PREP, SCRG1, ZNF536, NEK11, PTPRO, EXTL3, JKAMP, RWDD1, GNG11, PCDH9, CNTN4, NCOA1, SEMA6D, PARN, CDC16, NDUFAF4, SAMD9, PTN, MEGF10, RTP4, ABCB5, CRIM1, SLC46A3, SLC10A6, IL1RAP, SCGN, SNRNP48, MSRB3, PSG8, WDR49, DTNBP1, EYA4, ALDH1B1, KDM3A, LCORL, STAT1, TMTC1, SOX6, CDC42EP3, VEGFC, PSAT1, EBF1, SGCD, RBMS3, CSRP2, POLR3B, RAB3C, GPRIN3, PRR16, SEMA3C, SLC39A11, BACH2, NUP35, NRIP1, CAND1, ACADS, TPK1, ETV1, APP, DOCK5, TTC32, PGAP1, ARHGAP15, CLIP4, DUSP6, JAKMIP2, GDF7, SGIP1, SPRED1, FAIM, PPARGC1A, SIPA1L1, PSMD6, B3GALT1, FAP, UBE2E2, ADAM22, EPS8, TECPR2, BTC, LAMA2, PAPSS1, CDC14A, KCNJ3, USP25, RNASE1, CHSY3, UBASH3B, DST, ARID1B, ZDBF2, HMGB1, TRIM9, RAP1GDS1, NDUFA5, ANGPT1, INSM1, AP3S1, GRIA2, CREB5, SEMA3A, SERPINI1, EPDR1, FRMD4B, GPHN, HIVEP1, TNFRSF21, TMEM117, SLITRK2, NEO1, TXNRD1, PSG11, DCLK2, ARSJ, NOTCH2, KIF13B, KCNE4, ESR2, FRMD3, ATP10D, TNKS2, MPZ, STOX1, NSMAF, PEG10, TACC1, NAP1L1, KCTD15, BTN3A2, MDFIC, PEX39, RB1CC1, SLC8A1, RAB32, NUDT12, FZD1, DDHD1, DMRTA2, ZFAND3

Column: pgen.1009782.s014.xlsx-FigureS4-Parameter_measured_2
Genes (165): FGF12, SCN3A, ARHGAP26, COL8A1, AUTS2, ENOX1, PFAS, BCAS1, RNF183, DOCK2, CHST11, C21orf58, ASS1, PPP1R1C, SDC2, GDA, STON1, PARD3B, PTPRG, STK32B, HSDL2, DLGAP1, PRRX1, RGS5, NEBL, ARHGAP17, CRYBB1, NR5A2, TTLL11, OSBPL8, PBX3, SSX5, EIF4ENIF1, PPP1R9A, GBF1, SEZ6, PDE4B, NKAIN1, TTYH2, NTN1, BTBD9, PLCB4, EIF4G3, NELL1, TRPM3, DYNLT1, TOM1L1, MCTP1, ITGA4, RBBP8, ITGA1, SKP2, MATN2, FMN1, HLA-DOA, DOCK1, PRDM12, ZC3H3, HAUS4, RGL1, BICD1, POM121, GPR161, CACNA2D1, PTPRZ1, ADARB2, ATP6V0A2, PIPOX, NR4A2, PLCB1, SBNO1, INPP4A, HHAT, TJP1, SCGN, PIK3R5, HSD17B4, TLE4, SSBP3, LCP2, DST, KCTD10, CCDC6, SACK1A, SMOC2, COL4A1, UBE2E2, NLGN1, CACNA2D3, ACADL, SLC37A3, SSBP2, RWDD3, GALNT6, MXRA7, EPAS1, ATXN1, ECH1, CASZ1, KITLG, PBX1, DMXL2, ARSB, SNX29, STK3, CDYL, KIF13A, MYO1D, RELN, SKOR1, RALBP1, SPG7, UBTD2, SLC27A2, INPP5F, AGR2, AMN1, CYFIP2, LYSMD4, PANK1, NEGR1, DDX5, GRIP1, MAP1B, DCLK1, CADM1, CD109, SLC10A7, FARP1, ST6GALNAC3, ANKRD44, ACOT12, CTNNA3, SPRED2, PRKCE, BAIAP2L1, CDC27, GALNTL6, CBFA2T2, GABRG3, SLC8A1, DBX1, COPS3, TNNT2, JARID2, GABRB3, STAM2, IL17RD, WWTR1, GORASP2, DNM3, RFTN2, CALCR, RAB3GAP2, SEMA3C, CTBP2, STON1-GTF2A1L, LTBP2, RAB3C, CCDC85A, SMAD3, ZNF536, PAX5, CTNNBL1, KLKB1

Column: pgen.1009782.s009.xlsx-TableS1_Manceau_et_al-Nearest_gene
Caption: with the highest PAX3-FOXO1 and/or PAX7-FOXO1 binding signals (Figs 1A, 1B and S2A and **S1 Table**)  Position and normalized reads count distribution at the best 6000 PAX-FOXO1s bound cis-regulatory modules (CRMs) after CUT&Tag using FLAG, FOXO1, H3K27ac, H3K9me3 and H3K27me3 antibodies in control, PAX3-FOXO1, PAX7-FOXO1 cell lines (Genome Ref: hg19) and the closest gene.(XLSX)  Click here for additional data file
Genes (2280): COL21A1, RPL10L, CFAP53, C9orf152, TYW5, GARIN2, GNG11, PNLIP, CNOT11, CAND1, AGR3, MROH9, RPE65, MAPK3, TMEM117, FGF8, STBD1, KCTD12, PRDM9, UBE3A, GMCL1, PPP1R11, GPR45, CREB5, KAT6B, FCRL2, TEX36, DNAJC10, LCP1, FAM20A, HNMT, NPEPL1, NEDD9, TYMS, ADGRL3, GTF2A1L, EPB41L5, MET, PDHX, TOX3, CDHR3, PIK3R6, HTR7, DDHD1, ARHGAP39, GON4L, COMT, CARMIL1, PCDH9, COL6A6, NBEAL1, IRX5, ARID1B, EXPH5, C12orf71, SH2B2, ADTRP, AMN, C21orf58, ADAMTS18, FGFBP3, UBE2E2, PDCD6, DMD, ST6GALNAC1, GPC5, SOX4, TRAF3, VPS54, APP, ANTXR2, NR1D2, SGIP1, SLC2A2, FIGNL1, CHCHD3, ALG10, PRKDC, LIX1, PRKCA, SLC6A17, VWA3A, ATP6V1D, AFF3, ZNF571, LRMDA, COL28A1, LIAT1, KCTD10, MRPS18A, ST7, IDNK, ACADSB, GNPNAT1, TSHR, ZFP42, SLITRK1, WDR49, PIK3R4, C8orf48, LYPD1, PPP1R2B, LSAMP, COL11A1, JADE2, USP8, RAB3C, PTCHD4, POC5, ANKRD7, KCNMB2, SKAP2, PON1, BDKRB2, NDUFA5, HS3ST1, ARSI, RSPO1, PCSK2, SLC18A1, TXNRD1, NOS2, CCN3, MYO1D, LDHB, DNER, CCDC196, NMNAT2, EXOC2, SLITRK2, BRI3, SPP2, ASL, GORASP2, ZNF277, TGFB3, AHCTF1, ZBTB14, CLDN17, SERTAD2, TECRL, ZNF92, EVX2, TBX15, RETREG1, CNGA3, PAX5, GSX1, CCNH, MCCC2, ZBTB21, UBA5, QPCT, ANK2, MAEA, PBDC1, ANKRD17, ASB7, HINT3, DUSP10, EXTL3, GRIN2A, PTPRO, MAD2L1, CDC27, RAB31, ADPRM, ZNF517, EBF1, ZNF318, PLCB4, CHP1, ABCC11, QRFP, CCNY, SEMA3E, MAT2B, BRINP3, OCA2, ABHD10, PIGK, CCDC192, FAM8A1, EFNA5, MMUT, TFEC, PLXNC1, VAMP4, FEZ2, TUBB8B, DCLK1, SRSF1, C1orf21, RNF126, NDUFV2, NNT, SLC30A8, MUC19, DAW1, GPATCH2, DOCK9, EIF2S2, ZNF236, UBE2E1, NEDD1, GARRE1, CTLA4, EXOSC7, FLT4, NFE2L3, RAP2B, PPP1R1C, FGF13, DRGX, FOXD4L1, PRR15, CYB561, MED27, CAP1, CEP19, RGS18, WDR41, ESR2, LRRC4C, ANKRD60, KNOP1, NFKBIZ, VGLL3, ADAMTS5, CDH4, EPHA8, NCKAP1, BFAR, STON1, RBMS3, HEXB, KIF4B, ZAP70, HAS2, COMMD2, CDK14, SIAH1, DORIP1, ASPHD2, ZBTB5, INHBA, SALL1, GAS2L3, OTOL1, CASZ1, C1QL3, PHACTR1, ATRNL1, SEC11C, SCN9A, TSN, BANK1, DST, CD2AP, ARSB, CDH8, BPNT2, OVCH1, KCNQ5, HAPLN1, TMEM62, NEDD4L, GRIP1, SERPINB6, UBASH3B, SNX14, KDM4C, B3GNT7, CPB2, ITGA4, ZNF536, HYAL4, PPP2CB, ELP4, TMEM17, MON2, CHGB, ZNF684, GALNT10, DUSP14, RALY, CFTR, COL4A1, TTC32, WLS, ARL5A, UVRAG, KNL1, MTUS1, ATOH8, C11orf87, STARD3NL, VWDE, CEP43, CDC7, HS2ST1, RHEB, SPMIP10, ZNF730, TNKS2, STAU2, SOBP, ARL3, PDHA2, GLI3, DOCK3, AKAP1, RAD51B, SEC11A, SMAD3, NR4A2, ARHGAP20, GALNT17, GOLGA8J, REPS1, C9orf57, MPPED2, C5orf58, CHSY3, TNNT2, NEB, CABS1, CDK2AP1, KCNV1, CFAP20DC, MRPS28, SLC39A10, RPA4, PDLIM5, DENND2A, CLDN34, NKAIN1, PYGB, SEMA3D, ARHGEF26, LRRC30, GADD45A, RGMB, H2BC13, CCKBR, FBXO5, EFCAB10, MSX2, RNASE1, FGFR2, TBC1D3H, AP3S1, LGALS4, GAS1, GVQW3, FARS2, BNIP2, SFT2D2, NPAS3, BCAS3, ARID5B, USP24, GALNT11, LFNG, NRIP1, ABCA13, KLHL5, TM9SF3, LRRC47, FAM120C, OTUD7A, GLDN, CCDC68, LRRC70, CH25H, CTNNA3, NINL, IL4R, STMND1, TGFBR3, TMX1, ATXN10, RASSF10, VPS41, TRPC4, SF3B6, TMEM132B, NPSR1, NRCAM, COMMD1, DDR1, MFSD12, BMPER, SOX3, DACT1, MAP1LC3C, SRGAP1, PAPOLB, INPP5D, ANKRD50, OFD1, SWT1, CEMIP2, CSNK2A2IP, KCNE1, HES3, SLC25A32, SFI1, DCT, ADCY8, KRAS, SPRED2, SH3BP4, XIRP2, IMPG2, PIK3R1, PLEKHM3, SUPT20HL2, SETBP1, ARSF, TOM1L1, GMDS, LOXL4, SLC22A16, HGF, VPS53, STK3, METTL16, SRBD1, RAPGEF5, CDC26, MAP2K5, CCSER2, XDH, PTPN12, RRAS2, CDC16, SH3KBP1, OSBPL3, GPRIN3, ZCCHC7, TINAGL1, PLEKHH2, SPINK2, PTGFR, FSIP1, MMP17, ZFAT, NTRK2, LRRFIP2, AP1S2, SEC24D, TASP1, USH2A, STX8, LAPTM4A, UNC80, ARL6, GPM6A, PCNX1, CPVL, DCTD, CDC40, BAAT, PRDM12, ABCC2, ESRRG, CHAC2, TBX3, IRF2BPL, AHRR, GRB10, SAMD9, LNX2, REG3G, LMAN1, LRRC37B, FH, SPOPL, CCNL1, STT3A, NPTX1, ACTL7B, EPHA3, IL17RD, DYNC2I1, LINS1, STAM2, THSD7A, B4GALT6, IL21R, FAM133B, NUFIP1, ENC1, SF3B1, DMAC1, POLI, APBA1, HIF1AN, ITPKB, DOK5, ELFN2, FAM89A, MZT1, SHB, LMBRD1, MAP3K4, RESF1, NSUN3, SBK1, HLF, CLIC5, ZNF322, EYS, ATP5MC3, SCML1, TCF12, ATF6, MTNR1A, THADA, GATAD1, TSSK1B, CDYL, HCCS, MYO10, TNFAIP3, MN1, L3HYPDH, MAP3K20, GARIN6, CADPS, GYG1, KCNS1, SYNPR, RIOX2, SMURF2, HMGCR, REP15, SPATS1, PDGFD, LDLRAP1, KIF13B, ADAM22, RAD54B, ARHGAP24, WSCD1, SLC46A3, PBK, LMOD3, DIPK2A, TGFBI, PDE1A, UBTFL1, ZCCHC9, CRIM1, IMMP2L, SFSWAP, NAMPT, SERTAD4, AVPR1B, GP6, SLC11A2, KCNE4, SLC25A12, LYSMD4, CD96, GAN, STK32B, CALCRL, BHLHE23, SPAG17, LUZP2, RAB12, B3GALNT2, ATL1, ARHGAP18, TRPM3, EDN3, LTBP1, SNRNP48, ARHGAP17, XYLT1, NKX6-2, GPD2, LRATD1, AMN1, RFK, WEE1, TEX14, IFNG, SGCD, OPN5, ANKRD55, MAP1B, SKP2, FHIT, TMEM170B, TFAP2E, OLIG3, NUDT3, GSE1, MID1, TRAM2, TRA2A, PITX2, PCDH11X, SLC26A5, ARHGAP15, ST6GAL1, SIM1, PRL, CNTN6, RUVBL1, DLGAP1, ACP3, LRRN3, ACTR3B, WNK1, SNX13, PKP2, WDR17, ALX3, KCNJ2, DCAF8L2, CKMT2, PIK3R5, UPF2, SSX5, PLEKHG4B, FRMPD4, RAB28, INSM1, PSMD6, HIVEP1, SND1, ATG10, PDZD9, BFSP1, POU4F2, TMEM229A, EYA1, KCNF1, ERRFI1, GOSR2, RRN3, THEMIS, MEIS2, RGS7, ERICH3, HHIPL2, SLC16A7, MARCHF11, CCZ1B, DOCK10, IGFBP5, CLIP4, CCDC190, PSG1, TAF3, MAB21L3, SPAG16, GMPR, BARHL1, SLC8A1, GPC6, FAM78B, RPRM, IKZF1, METTL18, SLC27A2, TNKS, APLP2, GABRA2, ESF1, SPINK5, NIM1K, DNAJC21, MIS18BP1, KCTD15, SOX1, ASS1, SAMTOR, BCKDHB, KLKB1, RTP4, BEX4, LMNTD1, TMTC2, HBS1L, TET1, JMY, PVRIG, PRPS1, GFRA4, FRMD4A, MMADHC, FAT1, EGF, AKAP7, TWF1, MBIP, MPZ, GRPR, NBAS, UQCRB, XRN2, RIOK2, EMC2, CNOT6L, TEX47, INO80D, PTPRR, SGMS1, NBPF3, KIF26B, STK4, PSMD12, ADAM29, WDR64, PKHD1, ACVR1, DPH6, TMBIM4, ADAMTS16, CGN, PRG4, WDR72, GALNT5, MRPS23, PGAP1, GPR161, KCNJ3, GALNT7, RBFOX1, NEFM, USP28, COQ8A, C8orf88, FKTN, LYPD6, AFF2, BUB3, BTBD3, GYPB, SYT1, WDR1, ARL14EP, SNX25, GNRHR, MAP2, NRK, MIMS1, TUSC1, SPTSSB, PGBD2, EPHA6, BCHE, ABI1, SACK1B, TACR3, SCML4, NAP1L5, HVCN1, FGF3, REDIC1, JAKMIP2, MYH15, PDLIM1, ARHGAP35, PSG8, ABCF3, DDX50, TMEM245, CD46, RAD23B, PTPRD, KCNH5, TMEM131L, FRMD4B, GSAP, DNAJC5B, FLACC1, CALD1, AFG3L2, HSPA12A, FGD4, SPATA31H1, DMRTA2, DCLK2, NDUFAF4, PTF1A, PPP1R3A, MANSC1, PDZRN4, HMGN4, GSTA3, MRPL35, TMEFF2, FBXO4, FOXD4L3, MEGF10, POT1, POMZP3, RBM3, TLE1, SKOR2, PBX1, PHLDA1, BTRC, GPAM, DDI1, CRYGN, SH3YL1, CEP128, OSTM1, DNAH10, PHF20, PROM1, CPSF3, PIERCE2, CEP72, RAB32, RPTOR, LRATD2, DYNLT1, PRR16, ZDBF2, ZIC4, TAFA3, C3orf85, RFC1, RNF217, ATP8A2, GALNTL5, KCNIP4, MYBL1, KCNH7, TWSG1, PRPS2, ARRB1, APOD, SPMAP2, GSDME, UTS2B, ADAR, PAX2, ERC1, ZNF507, EPHA4, LIMCH1, DYNC1I2, TLK1, FAM163A, MOCS1, B3GNT2, ANOS1, KCNC2, PTGR3, OSBPL8, PLEKHG3, PRKAR2B, KCNN2, CLEC16A, CHRM3, KITLG, ITGA1, EDIL3, ZBED11, NCOA3, VWC2L, CFAP184, CASD1, FOXF1, MEF2D, IVNS1ABP, RSPO3, PEX39, OR5B21, TSPAN12, TM4SF18, GDF7, PLPPR1, CRYBB1, LAMB4, SERPINE2, DCSTAMP, MOSMO, MAP3K15, GBX2, DARS1, ATP6V0A2, NRP2, NLRP7, ZPLD1, GPR37, GABRB3, CHN1, E2F7, ADAP1, ARL6IP6, HUNK, SSX7, ENSA, NCOA7, ACKR3, GBF1, ELAVL3, RORA, RFPL4B, CHRNA7, NEGR1, DENND1A, DROSHA, ECH1, KLHL4, CCDC90B, ACADL, UXS1, GALR1, ACO1, TLNRD1, CDK8, AKTIP, PSAT1, RARB, UBE3C, ZNF483, PPP1R16B, CD48, SH2D6, MARK3, CCNI, MTRF1L, MRLN, USP7, LGR5, UNC5D, EXOC1, ALDH1B1, MED28, LRRFIP1, PERCC1, CUL3, RPL24, LNPK, SEZ6, HLA-DOA, GRIA4, PPP1R9A, BMPR1B, ACTBL2, KRTAP2-1, SCARB2, CCDC6, SPDL1, GDAP2, TMEM154, SYNRG, PKN2, KLHL29, AGMO, RTL8B, SLC4A8, LRRTM4, NAP1L1, CRYZL1, ITLN2, DNAL1, GDA, CD300LG, SULF2, KLF12, GPATCH1, RYBP, CTC1, TMTC3, SMOC2, USP3, FAM78A, GCA, NEK11, DDIAS, ALG6, MSR1, DGKB, NUP54, AKT3, SPOCK1, FZD6, TAOK1, NFIB, APBB1IP, PKM, RFX4, UQCC2, AGTPBP1, NBEA, EIF4ENIF1, MAB21L1, SALL3, ESYT2, BBOX1, RNF133, DUSP26, CABCOCO1, PAX7, CRCP, FLRT3, IRAK2, MUC20, TJP1, PHF14, PARVB, ZMYND11, CTCFL, PRODH, MINAR2, SLC38A6, NADSYN1, SLC1A3, TCP11, ANKDD1A, HUS1B, ATRX, FMN2, TRIM2, SLC39A11, ARHGAP8, IL36R, IL17B, BRIP1, SLC25A42, PTPRZ1, DEK, PSG3, RFX8, IGSF8, KIF2B, VPS50, TOP2B, SELENOK, CRIPTO3, SPRY1, MC4R, TLK2, NOTCH2NLA, SLC44A5, ANKRD44, RBFOX2, AP5M1, ARHGEF10, NADK2, CASR, KANK4, SPATS2L, CDK5R1, KCNK2, GMEB2, TENM1, PMAIP1, EPHX1, NFATC2, SLC23A1, GGTA1, TRMT11, CPA5, SETSIP, MDFIC2, TARS3, IL1RAP, AFG2A, VCAN, PDK1, HMGB1, SGCE, RNF169, MALSU1, MYO18B, OPRK1, LRRC8B, TSPAN19, FITM2, PIPOX, PYDC5, DKK2, NPIPB4, GBA3, SLC6A15, PLPPR4, KDM3A, HTR1B, RAVER2, ASPH, LCORL, NOTCH2, GREM2, XKR5, FAM3D, MS4A1, HMGXB3, CRACD, RASEF, PKD1L2, COPS3, SACK1A, ADCY1, TTLL6, NUDT12, FAP, STC1, ZNF726, ARL4A, FGGY, SASH1, SYNDIG1, YEATS4, STAP2, RBM39, FAT4, DOCK5, KCTD3, CDC14A, PGS1, IQSEC1, LHFPL2, TFAP2C, ADORA2B, ZMYND8, C11orf91, TECPR2, PAQR8, ECE1, RUFY2, TTC14, CCN2, ITPRID2, LAMC1, PCSK6, SYN3, ALDH8A1, RAB3B, MMP21, FOXD4L6, SLC38A1, TRPA1, BMP3, PHF12, NR4A3, ALKBH5, GOT2, MREG, RASSF6, GLIS3, POLR2M, VRK2, PLD5, FAIM, GC, SLC38A11, TMC3, LDHAL6B, SCAND3, ELOVL6, CSRP2, TRAM1L1, CEACAM1, VSTM2L, GLG1, TMEM209, SPART, BMP2, MATN2, KLHL36, KCNG1, SDC2, MGLL, ACTR2, EHBP1, TRIM32, CLEC9A, TBX20, ERH, NPAS1, EEA1, ITGAD, KRTAP19-8, R3HDM4, ST6GALNAC3, GNA12, CDC42EP3, LANCL2, YTHDC1, SOS1, SPMIP7, PPP1R17, OCIAD2, TFAP2B, STXBP6, ARHGEF28, NBPF9, NALF1, SLC35F4, SCAF11, ANO5, OSR1, SLC37A3, NSUN7, PTPRG, FCRLA, NUP37, IFNGR1, RPS23, FBXL7, SGK1, MAGEB2, ST6GALNAC5, GUCY1A2, EPGN, SLC25A18, SUSD1, ZDHHC6, TMPRSS11A, CPQ, ZBTB16, SH2B3, OR4C46, MAD1L1, TMEM242, CCNG1, OMD, VPS13B, PSTPIP2, GHSR, TRIM37, GPR26, NOSTRIN, ISL1, SCGN, MT1HL1, RNF216, COL24A1, CSGALNACT1, GNRH1, NSMAF, TLE4, TLR5, KIF13A, TNFRSF21, TM4SF4, ZNF266, DMXL2, SDK2, ATP10D, CYP26B1, FN1, RPL13, SETDB1, CCDC170, DIS3L, CHD1, CGREF1, CCL28, GEMIN6, KCTD7, GRIN2C, AEBP2, MON1B, GNAI1, GRID2, AGPAT4, FIGN, ANO1, HMHB1, PSMD2, PRKCE, ZP2, TTC39C, AXIN1, MSANTD4, STRN3, ARFGAP2, PHKA2, MDH1, NDUFS4, NRG3, ATOH7, EDNRB, PSG11, MCTP2, CA11, NR1I2, FST, LNPEP, MAPKAP1, FZD5, LRRN1, PNN, OXER1, KIF14, GPHB5, TMSB4X, DAP3, EPDR1, PCM1, CAMK4, PRKAG2, CTNNBL1, TDRP, PTHLH, EFCAB9, CER1, SYT4, AGBL1, CPHXL, TENT5A, ACADS, LANCL1, TANGO6, UBE2T, TP53BP2, BTC, CYSLTR2, FNDC3A, TRIO, ARX, CAB39L, NELL1, DTL, KNDC1, PRP4K, KRTAP4-7, ID3, JCHAIN, XRCC4, INSYN2A, PLEKHG1, MILR1, LAMA2, GAREM2, CCDC178, SLC10A7, PPP2R2A, ASIC4, SNX29, LRRC61, CCDC73, DDC, PACRGL, CCDC102B, SEMA6D, MGAT5, COL8A1, ADGRF5, TENM3, VPS26C, SPRR2B, ENTPD1, RIC1, DNAI1, ACTN4, CCN6, SNX11, CCL5, SLC4A4, RASL11B, LRP1B, STK39, CCSER1, RAP1GDS1, CSNK2A3, FOXK1, FBL, VDAC1, TTYH2, GRM5, TRIB3, LIPH, KCNJ13, SIK2, RGS2, ZNF430, ARF6, SEC62, TMEM200C, LRP2BP, H3C1, HSF2, LAMA3, GPR12, SELENOF, IQCK, VIT, CCDC33, PAIP1, SPOUT1, NT5C3A, HSD17B12, KCNN3, KRABD3, FKBP1B, DAOA, ITIH5, LIN7A, THY1, PAPSS1, CDCA7L, PRRC1, ADAM17, RAP1GAP, NAA11, CTSO, CEP68, DNAH11, INTS6L, NAT1, ATG7, TLX3, LHFPL6, TRMT1L, DESI2, SYTL3, WWTR1, REPIN1, IL22, ARHGAP26, GARS1, ASAH2, ZC3H12C, FANCI, HS3ST2, DTNBP1, USP25, LBX1, POFUT3, PARN, RERE, CBLB, HOXA1, NRDC, SUCLG2, ATG12, ACOX3, SNED1, GANC, IPCEF1, RBM20, JAZF1, FOXB2, GALM, COL25A1, LPAR1, ADAMTSL1, PCDH17, PARD3B, FAM3C, COL6A3, SEPHS2, ABCB4, EPAS1, TMEM215, SOWAHB, DAB2IP, NOX3, SIPA1L1, UNCX, CR1L, CPA6, NIBAN1, ATOH1, GTF2B, ETNPPL, PRDM1, CENPF, SLC22A23, HBP1, C3orf38, CSNK1G3, PCDH7, CLDN10, NRSN1, PRKAR2A, PPP1CB, FAM50B, ALKBH3, RNF11, TRPS1, LRIG1, TEX26, HELB, FAM13A, CDH9, RPS6KA3, R3HCC1L, TUBB1, BBS9, MEF2C, HNRNPD, SERPINI1, AIM2, RPL37A, BEND3, OTP, DISP1, ANO3, KHDRBS3, MRTFA, GTF3A, SLC35G1, CRPPA, PLEKHA6, MSRB3, SPTSSA, ZNF366, SRCIN1, INPP4B, LDOC1, NIPAL2, RBM19, NPTX2, PCMTD1, TCHH, BICD1, TMCO5A, LTBP2, WDR70, FSHR, OLFML2B, FRG2B, AACS, SORBS2, FMR1NB, LGALS3, COA5, IRS1, HLCS, LAMP5, MGST2, SLC35D4, NMD3, TYRP1, GINS4, ZNF549, NCAPG2, QSOX2, SUSD2, PAM, QSER1, PTGIS, CLNK, ARL14, EXO1, BTN3A2, CRYBA1, GPR21, TMEM64, SCN3A, TMEM260, ZNF148, ELAPOR2, POSTN, ALCAM, PAPOLG, HSD17B4, MAPK10, TRAK1, WDFY1, ZFAND3, CAMTA1, GPR135, KIAA0825, PTPRT, CWC22, POLR1A, SPACA1, PAFAH2, SLC45A2, CELA1, INSR, LYPLAL1, GCNT1, ASB9, METTL13, ATP5PF, SPATA4, WTAP, IDI1, HNRNPK, SLC13A1, NFYB, SYNM, DNAJC24, BPGM, SH3PXD2B, CTBP2, ZNF638, PTPRQ, PLEKHA2, TSPYL1, CRAT, KEAP1, DYNC1I1, MLIP, JMJD6, POLR3B, MBNL3, POTEE, ZC3H3, EFR3B, DAAM1, ABCA12, PSD3, RAB27A, PTPN14, CEP57L1, PPARGC1A, ITGB1BP1, SCAMP1, FTCDNL1, FOXD2, THOC1, ALOXE3, EED, DAP, PABPC1, CCDC71L, DTNB, MANEA, SAXO6, PPDPFL, TEX13C, KLHL14, CHRNA6, IFT70A, CARD11, INPP5F, LRRC4, B3GALT2, GCNT2, SBF2, ZNF750, IFT54, GK2, CDH6, RDH14, TNFAIP8, KIF21A, MSTN, EDEM3, COPS7B, SLCO5A1, ZNF106, CERS3, GPR157, HLA-DPB1, ABCA8, TRIM33, TIGD2, MB21D2, TRIM36, ILKAP, SMAP1, SELENOP, OR4C12, SEMA3C, MTMR8, LIX1L, ITGB6, KDM2A, IFNAR2, SEPTIN11, AK5, AP3B1, ARSJ, DYNC2H1, HMBOX1, SCCPDH, POM121L12, TTI1, SMYD3, CDH11, ADGRL2, C17orf67, GPX1, URI1, TMEM114, R3HCC1, TREH, RTL5, C9orf72, CHRNA1, C1QTNF3, FAM81A, NMRK1, FAM168A, NECAB1, DACH1, CACNG4, CASK, ASAP1, HTR1A, STRIP2, POLR1D, FAM204A, ERMP1, EEF2K, GALNT14, TBC1D23, SYNE1, NFATC1, SPINK1, B3GALT1, SCRG1, OSR2, TGFBR2, SARS2, ADAMTS17, NAA20, AJUBA, PTCD2, REV1, KCNU1, FBXW11, FBXO36, CHRM5, TRIM9, UBIAD1, AUTS2, BMP5, MTERF1, MSTO1, TMA16, MDFIC, F11, STK26, CABLES1, ZBTB10, NAPEPLD, QRFPR, RBM8A, SIM2, RUFY1, ADGRL4, C12orf42, LIFR, INSL6, TUSC3, TP53I3, PLA2R1, EDDM3A, MAGEB17, HMGA2, LAMB1, TMEM18, BAIAP2L1, DBX1, SHISA2, ADRA1D, NRXN1, IFT81, SLC14A2, NKX6-1, NSMCE2, SLC5A12, RIPOR2, CALML4, TTLL11, ZNF12, LRFN5, GOLIM4, RALGAPA2, ABCG2, SIPA1L3, GID4, TMEM33, BEAN1, ACO2, SPANXN2, HSPA9, CPA3, RBPJ, RBCK1, LYRM2, SMARCAL1, MYL4, TMEM135, C10orf53, H2AC1, HMX2, USP32, KRTAP21-1, C20orf144, RALBP1, CFAP45, FAM9C, LRBA, PPFIBP1, CD180, ARHGAP42, BEND5, PRCP, CFAP77, TANK, TMEM207, DUT, EPS8, STAM, MAGEB16, TNS3, GRHL3, ICA1L, GPHN, FMN1, IL15, NLK, KCTD16, PYDC2, SORCS1, NUDT7, PTPRS, CAPZA3, MOXD1, PROS1, CDH20, GALNT16, GCM1, CSNK1A1, PUM3, HHAT, MFSD2A, RPL31, KIAA1549L, TRIM44, AGR2, TMTC1, COL1A2, NTRK1, FTMT, SUGCT, ADCY2, SSU72, PSMG4, SPTBN1, VEGFC, CACNG1, PRKD1, SLC12A2, KCNS2, RBBP8, PEX7, CA8, C1QL1, OXSM, CAP2, DUSP6, UNC5C, NEO1, OSBPL2, SV2B, CDKL5, TPK1, NTSR1, CNTNAP5, ZFPM2, NUP35, ZFP64, CHRNA5, UMAD1, CALN1, HSBP1, LATS2, GAP43, USP1, DEFB112, RAPGEF6, CC2D2B, GBE1, SULF1, PELI2, ENAH, RIPK1, TAS2R1, PTPRK, AMER3, COBL, CYRIA, KDR, OSTN, CCNG2, ARHGAP5, ZNF587, PRKAR1B, CCT4, NID1, PEG10, EXOC4, CDH13, ALDH5A1, EIF3B, AK3, CNTN4, WDR25, ZFR2, MAMDC2, NOX5, CLINT1, NXPH1, RESP18, LRCH1, NPR3, ANXA2, HCN1, SPRED1, EPSTI1, UBE2QL1, ASAP2, MAP4K5, ETV1, PKP4, SLC44A1, BCOR, PPFIA2, MAN1A1, TNFRSF11A, DLD, SRPX, KNTC1, STK24, RUMY4, NTNG1, DBI, TUT7, CYB5R5, CSF1R, WNT11, TMPRSS11E, ZNF622, DCBLD2, RARRES1, METTL4, PWWP2A, ERVFRD-1, FLYWCH1, CRNKL1, SLC10A6, PHC2, DNAI7, USP17L2, SCAND1, CAVIN4, SIAH3, BECN2, CCDC172, ID4, EIF4G3, TSG101, FOXD4, MINDY3, FMO1, SRPK2, FNDC3B, ARHGEF37, THUMPD2, WDR3, STOX1, RAB4A, SELENOI, FAM151B, MBOAT1, SLC30A10, RANBP3L, LRPPRC, GLIS1, UGGT1, KLHL34, UBXN4, GABRB2, SSX3, CNKSR3, RABEP1, GRM3, BACH2, LRRC14B, NAT10, HOMER1, TMC1, LAMC3, UBTD2, ROBO2, SPAM1, SLF1, EIF4H, ETFRF1, PSKH2, MEF2A, PANK1, FAXC, MCM3, POM121, ZNF280B, GATB, PRKG1, SPX, PTTG2, CSPP1, VCX, SCYL3, TYW1, APOL5, ETAA1, MCHR1, SLC22A4, TMEM141, MRPS7, C1orf53, DENND1B, FZD1, SEC23IP, HNRNPM, PTN, AGBL3, FERD3L, ICE1, QTGAL, CMKLR1, RWDD3, MAK, MXRA5, ZC3H11D, SHQ1, PPFIBP2, C7orf25, DNAH5, MOB4, MXRA7, BCL9, LARP1, PBX3, SET, WDR11, VEGFD, MTIF3, NANOS1, RWDD1, CENPS-CORT, RELN, ABCA6, CD47, STAT1, NKAIN2, VAV3, MSANTD1, ARRDC3, PRTG, CACNA2D2, INTU, DOCK2, SMLR1, PFDN4, CLEC11A, METRNL, COL4A4, CRBN, FRY, RHOBTB1, MRTFB, ATOX1, CTNND2, STX11, MYL1, NCKAP5, CEBPA, NR3C2, KMT2E, TM4SF20, FANCC, PLXNA2, C7orf33, UBXN2A, DPY19L1, NEUROD1, FRMD3, ARL8B, CUX1, ROBO1, ADGRB2, FOXC1, DDX18, NHLH1, NABP1, PNPT1, HSDL2, OMA1, HPS4, PDE4DIP, SMIM30, PREP, DSP, TRIM56, ORMDL1, PLEKHB2, ATP10B, BRMS1L, TENM4, TMEM220, DIP2C, SESN3, GRIA2, ANKS1B, MEGF11, TANC2, MTMR12, OR4K17, HRH2, KRTAP8-1, NR5A2, CLEC2D, GPC4, SATB2, ARHGEF38, NHLRC3, ZNF706, FNDC9, PACS1, ABCB5, TACC1, OR4F3, ANGPT1, PLAC8L1, SDC3, TOX, KIF16B, PEX14, RAB38, GALNT3, GRB7, AASS, MRAS, KIF6, PLB1, ACVR2B, MYF6, PAPPA, NECTIN3, AKAP19, RB1CC1, LMOD2, RAPGEF1, SLC5A10, HTATIP2, GOLGA7, HNRNPA2B1, RUFY3, TRIL, ATP2C1, NCOA1, FTHL17, SEMA3A, PROKR2, MTHFS, GFPT1, GRIK2, ERAP2, CSRP3, PCDH18, NDNF, ACOT12, UBE2V2, ATXN1, ETNK1, ARL14EPL, MYO3B, PARVA, FGF12, SOX6, CENPC, PLK2, CDADC1, MORC3, NYAP2, DAZL, TXNDC8, NANOGP8, CLDN23, CXCR4, GRIA3, POU5F2, TRIP12, NEK7, AMACR, UCHL1, HIPK2, SCOC, PDE9A, QKI, NOVA1, EYA4, NEK9, CFHR5, GRAMD2A, PCTP, BRD2, SNX7, CDH7, DCTN6, SOX2, CA13, DISC1, APOBEC4, CAVIN3, BTAF1, TAOK3, CCDC89, DCN, PDLIM3, PHLDB3, KDM7A, VIPR2, NUP210, LRRK1, TBPL1, ZC3HC1, SAMD5, KATNA1, GJA10, SUPT16H, TMEM200B, THOC2, OTOR, AKIRIN2, PTP4A1, PALS1, RAMP3, BMP10, SIGLEC1, MESD, SLCO4C1, CCDC93, TAS1R2, WNT16, MFHAS1, FOXP1, PRRX1, ZNF395, CAMKMT, SCIMP, SDR42E1, BHLHE41, FGFBP1, MDGA2, TMEM47, REXO5, SLC35B3, AAR2, NPIPB11, ZNF648, PLCL2, ENKUR, CYB5R2, EDAR, KRT10, ATXN7L1, PPP4R3C, ZSWIM2, CD36, PID1, CDC42SE2, NOS1, RNF183, APOL4, SERPINE3, CTTNBP2, PAX4, APH1B, RGS6, ZNF621, CEBPD, MAP10, FHIP2A, HINT1, COX10
